Source: Rummagene, which extracts columns of genes from supplementary tables. Genes are given as human symbols even where the study used another organism, and not in the table's order.

Genes (207): ABCG2, ADAR, ADCY2, ADD1, ADH5, AFF4, AGTR1, ALDOA, ANKRD10, ANKRD36, ANTXR2, APOE, AQP10, ARB2A, ARHGEF10L, ARNT, ARPP21, ATAD2B, AUTS2, BMAL1, BTN2A1, CAB39L, CACNA2D2, CADM2, CAMK1D, CBX5, CCDC171, CCDC18, CCR10, CD47, CD59, CD79B, CDH13, CDH20, CDH22, CDH4, CDIN1, CHCHD3, CIAPIN1, CLDN23, CLEC16A, CLNS1A, COX5A, CSRNP3, CTBP2, CTDP1, CTNNA2, CUL3, CYP26A1, CYRIA, DCDC1, DGKG, DLG2, DNAJC1, DOCK1, DPH6, DPP4, DPP6, DRD2, DST, DSTYK, EHBP1, EML1, EPHA3, ERBB3, ESRRG, EXOC4, EXOG, FANCL, FCHSD2, FES, FNBP4, FSHR, FTO, FUT1, GALNT10, GCKR, GGH, GPD2, GPR139, GRID1, GRM7, H2BC5, H4C1, HDAC9, HS3ST2, HSD17B12, IGSF9B, IP6K1, ITGA6, KCNB2, KDM4C, KIAA1549, KIT, KLB, KLHL29, LAMA2, LCORL, LRRC43, LSAMP, MAD1L1, MAU2, MED13, MFHAS1, MGAM, MGMT, MKRN1, MLLT10, MLX, MLXIPL, MON1A, MSANTD1, MSRA, MVK, MYO1H, NCKAP5, NDUFAF2, NEGR1, NFIX, NPC1, NR3C2, NR4A2, NRXN3, OASL, OPCML, OR10G3, OR6B1, PAM, PAPPA, PAQR7, PBX3, PCDH17, PCMTD2, PDE1C, PIK3C2G, PITPNM2, PKD1L3, PLEKHH2, POR, POU6F2, PPARGC1A, PPP2R3A, PRAG1, PRKD1, PTMA, QPCTL, RABGAP1L, RALYL, RARB, RBFOX1, RBM27, RBMS1, REEP3, RIT2, RPAP1, RSPO2, SBF2, SEC16B, SEMA5B, SEMA7A, SGF29, SH2B3, SH3RF1, SLC35D3, SLC38A3, SLC39A8, SLF1, SMG1, SNAPC3, SORCS2, SOX5, SOX6, SPATS2, SPTSSB, ST6GALNAC1, ST8SIA5, STX1B, SUGP1, SUSD1, SYT17, TAFA1, TBC1D5, TCF4, TESK2, TLCD3B, TLE5, TMCO5A, TMEM18, TOX, TRAK1, TRIM24, TRIM66, TRPS1, TTC38, TTLL11, UBAP1, UGT2B10, UPB1, VRK2, WDR72, XKR6, XRCC6, ZBTB20, ZNF143, ZNF574, ZNF608, ZPR1
Column: 12885_2024_12923_MOESM2_ESM.docx-0-Nearest_gene

Paper: PMC11409808
